Source: Rummagene, which extracts columns of genes from supplementary tables. Genes are given as human symbols even where the study used another organism, and not in the table's order.

Genes (7): ANKRD11, CTSB, GNAI3, ITPKB, PCLAF, PLOD2, VANGL1
Column: main.pdf-3-Name

Paper: PMC4457348
